Paper: PMC6016929
Source: Rummagene, which extracts columns of genes from supplementary tables. Genes are given as human symbols even where the study used another organism, and not in the table's order.

Column: pone.0199506.s016.docx-0-; pone.0199506.s010.docx-0-
Caption: expressed SNP marker loci was comparable in all three subpopulations (Tables 4, S4 and **S11**)  Observed. expected heterozygosities. number of genotypes and MAF for 16 SNP loci for Kenyan dogs subpopulations.MK- Mt. Kulal. MN- Mt. Ngyiro. LK- Lake Turkana* Not the same alleles. ** only AA and Aa genotypes.(DOCX)  Click here for additional data file
Genes (9): TLR2, IL6, MYD88, LY96, TLR7, TLR1, TLR9, TLR4, NOS3
